Paper: PMC11404024
Gene lists read by software from the paper's tables and supplementary files (Rummagene). Names were converted to human gene symbols, whatever the organism studied; row order is not kept.

Column: 40246_2024_651_MOESM10_ESM.xlsx-TableS1-Table_S1_Clinical_Trials_of_adenosine_signaling_target_in_ClinicalTrial_gov
Genes (10): ENTPD1, ADORA3, ATP8A2, ADA, PNP, CD38, ENPP1, NT5E, ADORA2B, ADORA2A

Column: 40246_2024_651_MOESM10_ESM.xlsx-TableS4-Table_S4_Summary_of_Adenosine_signaling_related_signaling_genes
Genes (22): PNP, ADORA3, AK2, ADA2, ENTPD8, ENTPD1, NT5E, ADA, AK1, ENPP1, BST1, CD38, ADORA1, ENTPD3, ADK, NME2, ADORA2A, ENTPD2, ADORA2B, ENPP3, ALPL, NME1

Column: 40246_2024_651_MOESM10_ESM.xlsx-TableS5-Table_S5_Summary_of_Antigens_and_antibodiies_in_fluorescent_multiplex_immunohistochemical_assay
Genes (7): CD68, AK1, AK2, ADORA1, SOX10, CD38, NME1

Column: 40246_2024_651_MOESM10_ESM.xlsx-TableS6-Unnamed_1
Genes (40): LAIR1, LGALS3, CD27, TNFRSF9, VTCN1, CD276, SLAMF1, TNFSF18, CD28, TNFRSF4, TNFRSF12A, CTLA4, ADORA2A, BTLA, TNFSF4, CD200, CD40, IL2RB, PDCD1, CEACAM1, TNFSF14, HAVCR1, CD200R1, KIR3DL1, ICOS, TNFRSF14, TIGIT, HLA-DRB1, TNFSF9, VSIR, CD274, IDO1, PDCD1LG2, LAG3, CD80, PVR, HAVCR2, TNFRSF18, CD40LG, CD86

Column: 40246_2024_651_MOESM10_ESM.xlsx-TableS6-Unnamed_2
Genes (39): TNFSF18, LGALS3, TNFRSF4, CD86, CD274, BTLA, HAVCR1, CD28, CD27, CEACAM1, VSIR, TNFSF14, CD276, TNFSF9, CD40LG, TNFRSF9, CD80, LAIR1, TNFRSF25, TIGIT, IL2RB, CD200R1, TNFRSF12A, ADORA2A, LAG3, PDCD1LG2, ICOS, PDCD1, HAVCR2, SLAMF1, CTLA4, CD200, PVR, TNFRSF18, IDO1, CD40, KIR3DL1, VTCN1, TNFRSF14
